Paper: PMC9492993
Source: Rummagene, which extracts columns of genes from supplementary tables. Genes are given as human symbols even where the study used another organism, and not in the table's order.

Column: Table_6.xlsx-MCODE_complexes-Symbol
Caption: into account only the mapping of unique DEPs associated to each SARS-CoV-2 protein ( **Supplementary Table 6**)  Functional analysis of DEPs exclusively modulated by a SARS-CoV-2 structural protein  Click here for additional data file
Genes (145): ENO3, ITGA3, PRDX1, P4HA2, SH3GL1, COLGALT1, NUP35, ANAPC4, ACAT1, PML, NNT, P4HA1, NAP1L1, RPS27A, NUP85, PMPCA, PGD, NARS1, ACOX1, CPSF1, MOV10, RPS25, ITGB1, RPS11, HEXIM1, VDAC2, HNRNPA1, PARK7, NPM1, LAP3, TUBA1B, THRAP3, POLR2B, ACOT2, BUD31, HADH, RPS19, HNRNPA2B1, RRM2, NUP93, ANXA1, RANGAP1, CNOT1, COL12A1, PDK3, CPNE3, MCM2, MCM5, NCSTN, EPRS1, DHX38, IDH2, MATR3, NUP98, FBXO22, ACADM, DHX9, NUP54, MCM4, PPP1CA, COPA, HADHA, HK1, MAPK3, ANLN, NSF, GDI1, STAT3, CS, NUP155, TOMM22, DNAJA2, KIF2A, NUP188, CORO1B, THOC1, RAB18, LAMP2, RPS2, RPL34, CDK4, OAT, TLN1, PRPF19, SIRT1, EIF4A3, PRPF8, RPL8, AP2A2, FLNA, PFKM, PSMD3, KPNB1, DNAJB1, TMED10, RPL31, DDX42, LRPPRC, ARPC4, ARFGAP2, LDLR, CALR, COXFA4, RAB2A, OBSL1, GAA, GBF1, PMPCB, PUF60, MCCC1, ANAPC7, LIMA1, RAB21, ENO1, GNB2, RAB7A, MRPL22, VCAM1, ECH1, ALDH2, VDAC1, PRKACB, NDUFS8, DHX15, CCAR2, CLIP1, DCTN1, CUL1, U2AF1, RPL35A, PSME3, SF3B3, RPS15A, PSME1, RAB5C, DDX5, THOC2, DLST, PMM2, MCM3, HNRNPF, PHF5A, EIF4A2, MAIP1, RPL11
